Gene lists read by software from the paper's tables and supplementary files (Rummagene). Names were converted to human gene symbols, whatever the organism studied; row order is not kept.

Genes (8): NFIB, STING1, TAF7, CCDC62, KLF6, PFKM, ASXL3, VEGFA
Column: 13770_2024_667_MOESM1_ESM.xlsx-COL_vs_NL-Unnamed_24

Genes (8): VEGFC, LTBR, MX1, WWP1, PDE7A, HDGF, ZYX, IL2RB
Column: 13770_2024_667_MOESM1_ESM.xlsx-COL-HEPGF_vs_NL-Unnamed_136

Paper: PMC11589036
